Gene lists read by software from the paper's tables and supplementary files (Rummagene). Names were converted to human gene symbols, whatever the organism studied; row order is not kept.

Genes (30): APOC2, CA2, A1BG, APMAP, RAB6B, RAB8B, APOC4, ARF1, BPIFB1, APOC3, PM20D1, EFCC1, PCYOX1, APOE, PCYOX1L, LBP, RUNDC3A, C4BPA, PLA2G7, APOD, ARL8B, STX17, ITGA5, ACE2, PLA2G4A, CCT7, SAR1B, DMKN, RAB1B, APOA2
Column: 41467_2026_77231_MOESM1_ESM.pdf-0-Unnamed_0

Genes (7): RGS19, ATG9A, SH3BGRL3, SAA1, SRSF3, SLC1A1, YWHAH
Column: 41467_2026_77231_MOESM1_ESM.pdf-1-Unnamed_0

Genes (38): GMPR2, TIMP3, NHERF1, HEBP1, PTBP1, APEH, RAB13, PARK7, KRT79, COL4A3, LAMP1, COL3A1, SLC25A4, ENPP2, NME2, ARF4, SOD1, MYCBP, H1-3, PDE5A, AQP1, PGLYRP1, MYH7, SERPINA6, RPL19, PGM1, ACE, SMPD1, PSMA3, PSMC2, MARCKS, GSTA2, SLC6A9, GNAS, IST1, F7, CST3, C5
Column: 41467_2026_77231_MOESM1_ESM.pdf-2-Unnamed_0

Genes (22): SCN2A, APOA2, C4BPA, AMBP, APOD, APOA1, APOC3, APOH, A2M, APOE, GNAI1, FGB, TUBA1A, ADIPOQ, ALB, F2, CD9, AHSG, ACTB, APOC4, TF, SERPINA1
Column: 41467_2026_77231_MOESM3_ESM.xlsx-top_abundant_proteins_by_soft-Protein_Symbol

Genes (5): SCARB1, EXT1, LRP1B, LRP8, LDLR
Column: 41467_2026_77231_MOESM6_ESM.xlsx-Fig7B-Unnamed_1

Paper: PMC13627682
